Paper: PMC4057702
Gene lists read by software from the paper's tables and supplementary files (Rummagene). Names were converted to human gene symbols, whatever the organism studied; row order is not kept.

Column: ijms-15-07731.nxml--Signal_Log_Ratio
Caption: (DSPP), dentin matrix acidic phosphoprotein 1 (DMP1), amelogenin (AMEL), ameloblastin (AMBN)) are listed in **Table 2**  Sequences of real-time PCR (RT-PCR) primersAMELXAMBNDSPPDMP1OCALPCOL1A1RUNX2GAPDH
Genes (42): FOXG1, OPCML, OMD, KIF2C, FGF7, PDGFD, MYCBP, AFDN, CXCL8, KIF16B, ZBTB26, NFASC, NCAPG2, ESPL1, SESN3, NF2, SOX4, KIF20A, KIFC1, NF1, BMP4, KIF23, PRC1, BCL2A1, ZNF519, KIF18A, PCDHB14, SNCA, TPX2, CNTNAP5, NDC80, TROAP, BHLHE41, FNBP4, GAS1, KIF15, FLRT3, MAP2, KIF14, BIRC5, GULP1, SOX11

Column: ijms-15-07731.nxml--Gene
Genes (8): GAPDH, COL1A1, AMBN, AMELX, DMP1, RUNX2, BGLAP, DSPP
